Source: Rummagene, which extracts columns of genes from supplementary tables. Genes are given as human symbols even where the study used another organism, and not in the table's order.

Genes (9): C6, F3, ATP5PF, F5, C4A, C3, C2, C5, C7
Column: ao6c09524_si_008.pdf-4-Atom

Paper: PMC13756702
